Paper: PMC7533558
Gene lists read by software from the paper's tables and supplementary files (Rummagene). Names were converted to human gene symbols, whatever the organism studied; row order is not kept.

Column: Data_Sheet_1.DOCX-1-Gene_Name
Caption: LF <3 mm were assigned to the non-HLF group. Patient information is shown in **Supplementary Table S1**  Click here for additional data file
Genes (6): GAPDH CLCF1 MMP2 COL1A1 COL3A1 CRLF1

Column: Data_Sheet_1.DOCX-3-GENE_SYMBOL
Caption: LF <3 mm were assigned to the non-HLF group. Patient information is shown in **Supplementary Table S1**  Click here for additional data file
Genes (39): CFAP74 CRLF1 FN1 PAX6 LY6D ULBP1 STMN2 NXPH4 MSR1 CCL3L3 CRTAC1 CLEC18C CYP27C1 COL2A1 COL9A2 NECTIN4 CHRDL2 CCL18 CYTL1 CBLN4 SBSN C10orf105 TUBB3 SDS AMTN IL11 SYT13 PDE10A TREM2 PLEKHS1 CLEC3A MMP1 TNFSF11 CCL4 CA9 CCL3 GABRD TREM1 SOX11

Column: Data_Sheet_1.DOCX-3-GENE_SYMBOL_1
Caption: LF <3 mm were assigned to the non-HLF group. Patient information is shown in **Supplementary Table S1**  Click here for additional data file
Genes (41): CXCL3 SPP1 GRIK3 TAS2R13 SLC39A14 GLYATL1 HMOX1 CEMIP PAQR5 GDF6 COL11A2 CLEC7A PLOD1 SHOX2 HHIPL2 POSTN LRATD1 IGFBP1 KBTBD13 TPSAB1 TPSD1 COL10A1 MMP13 RIMS1 PLPP4 MELTF IRX4 PCDH11Y APBA1 CST1 GREM1 KCNJ5 ACAN ZMAT4 CILP2 PDE4D FGFR3 FCGBP C2orf72 IL21R SEZ6L

Column: Data_Sheet_1.DOCX-4-GENE_SYMBOL
Caption: LF <3 mm were assigned to the non-HLF group. Patient information is shown in **Supplementary Table S1**  Click here for additional data file
Genes (39): SMOC2 CST2 KIR2DS2 CHI3L2 CCK CPZ SEMA7A COL9A3 RASSF10 SCRG1 SNORC SLAMF8 SRMS SLC37A2 CLEC18B ERVMER34-1 THBS1 PLXDC1 MIA APLN HAPLN1 CCN6 DKK1 KCNN4 LRRC8E ANGPTL6 NGEF ITIH6 CACNA1I STON1-GTF2A1L IGSF21 PAMR1 ADGRG2 KLF6 CLVS2 COLGALT2 SEZ6L2 TMEM59L FPR3

Column: Data_Sheet_1.DOCX-4-GENE_SYMBOL_1
Caption: LF <3 mm were assigned to the non-HLF group. Patient information is shown in **Supplementary Table S1**  Click here for additional data file
Genes (38): CHRM3 ADGRV1 EFHC2 BMP1 SLC12A1 FBLN7 SLC16A10 BMPR1B SERPINE2 ADORA3 ADAMTS2 SPINT1 MT1H ADAM12 STEAP3 TRPV4 SERPINA5 CD300C FGFBP2 MAGED4B LRRC15 SLC16A3 CILP ASPHD1 PENK ARSI BGN TNFRSF19 THY1 GALNT5 LCN10 EVA1A P4HA3 CGREF1 CNMD ADAMTS6 DCSTAMP CD70

Column: Data_Sheet_1.DOCX-5-GENE_SYMBOL
Caption: LF <3 mm were assigned to the non-HLF group. Patient information is shown in **Supplementary Table S1**  Click here for additional data file
Genes (11): CEMIP2 IFNLR1 TNFAIP6 SERPINA3 PYCR1 DIO2 SCG5 ACP5 NELL1 FAP FOLH1

Column: Data_Sheet_1.DOCX-5-GENE_SYMBOL_1
Caption: LF <3 mm were assigned to the non-HLF group. Patient information is shown in **Supplementary Table S1**  Click here for additional data file
Genes (10): KLK1 DKK3 ELAPOR1 PCDH11X LPAR5 MMP7 CD84 DLX4 SLC6A7 AQP8

Column: Data_Sheet_1.DOCX-6-GENE_SYMBOL
Caption: LF <3 mm were assigned to the non-HLF group. Patient information is shown in **Supplementary Table S1**  Click here for additional data file
Genes (43): C9 KRT13 CRLF1 PRDX2 FGFBP2 SRPX2 CAT ACAN TIMP3 APOA4 COMP CA2 APOB HP COL8A1 MFGE8 CCDC80 LYZ HTRA1 CLU SERPINE2 A2M THBS1 CILP CHAD QSOX1 PCOLCE2 EZR FTH1 APOA1 C3 HAPLN1 VTN CD9 VCAN MMP3 PRG4 SOD2 APOE APCS CA1 TNFRSF11B THBS4

Column: Data_Sheet_1.DOCX-6-GENE_SYMBOL_1
Caption: LF <3 mm were assigned to the non-HLF group. Patient information is shown in **Supplementary Table S1**  Click here for additional data file
Genes (41): IDH2 RNASE4 C4BPA ITGAV FTL ITIH2 CRTAC1 PPIC RHOC APOC3 HRG PSAP APRT CD47 KRT9 MAMDC2 BLVRB CD63 SLPI CPB2 ITIH4 PRDX6 SOST COL1A2 C6 UBA52 SAA4 CYCS APOC1 AK1 LDHA PON1 ANXA4 PTX3 CP ANG ANXA5 TYMP APOC2 GNAI2 PNP

Column: Data_Sheet_1.DOCX-7-GENE_SYMBOL
Caption: LF <3 mm were assigned to the non-HLF group. Patient information is shown in **Supplementary Table S1**  Click here for additional data file
Genes (21): SLC4A1 MYADM S100A9 ALAD STAB1 CTSD COL3A1 S100A8 BPGM ANXA1 CRYAB TPBG RRAS RAN S100A1 PLG ITIH1 PFKL CAPS COL2A1 SERPING1

Column: Data_Sheet_1.DOCX-7-GENE_SYMBOL_1
Caption: LF <3 mm were assigned to the non-HLF group. Patient information is shown in **Supplementary Table S1**  Click here for additional data file
Genes (19): PARK7 NIBAN2 F13A1 AFM C7 GSTO1 COL1A1 MYO1D SLC25A5 PGD APOM LBP CFHR1 PLCD1 CD55 KRT2 MSN SEMA3B ATP2B4

Column: fcell-08-00858.nxml--Gene_name
Caption: these two datasets identified nine significantly upregulated proteins in HLF tissues (Figure 1C and **Table 1**)  Differentially expressed proteins in HLF tissues compared with normal LFCRLF1CILPTHBS1SERPINE2ACANHAPLN1FGFBP2CRTAC1COL2A1
Genes (9): CRTAC1 COL2A1 HAPLN1 FGFBP2 CRLF1 SERPINE2 ACAN CILP THBS1
